Source: Rummagene, which extracts columns of genes from supplementary tables. Genes are given as human symbols even where the study used another organism, and not in the table's order.

Genes (20): CCR5 CCR6 CCR7 CD14 CD19 CD2 CD24 CD27 CD28 CD38 CD4 CD8A CXCR3 CXCR5 ENTPD1 IL3RA IL7R NCAM1 PTPRC THBD
Column: DataSheet1.docx-0-Specificity

Paper: PMC11602488
